Paper: PMC12263475
Gene lists read by software from the paper's tables and supplementary files (Rummagene). Names were converted to human gene symbols, whatever the organism studied; row order is not kept.

Column: 11060_2025_5102_MOESM1_ESM.docx-0-Genes
Genes (8): EZH2 DNM2 CBLC MET PIK3R2 CSF3R TNFAIP3 MTOR
